Paper: PMC12676955
Gene lists read by software from the paper's tables and supplementary files (Rummagene). Names were converted to human gene symbols, whatever the organism studied; row order is not kept.

Column: KCBT_A_2589678_SM1143.docx-0-Gene
Genes (8): NCAPD2 NCAPD3 NCAPG NCAPG2 NCAPH NCAPH2 SMC2 SMC4
